Paper: PMC12621664
Source: Rummagene, which extracts columns of genes from supplementary tables. Genes are given as human symbols even where the study used another organism, and not in the table's order.

Column: media-1.pdf-0-Gene
Genes (46): VPS13B HELZ2 SDHA TSPAN14 MPDZ PWWP2B ETV3 IPMK RXRA CCSER2 SLC23A2 NLRP13 GPR153 VPS13D SOX5 TFIP11 WDR44 ABCB8 CCDC167 CYP26A1 BPTF RHOB METTL24 COASY POR OBSL1 EXOC8 HMGB1 ZNF276 TMEM178B IDI1 ACACA PTPN3 CATSPERB SCFD2 CDCA7L TBC1D12 DLX5 SGSM2 ZBTB26 ANLN PFAS CLDN23 TRPV4 PARP4 FBXO31

Column: media-1.pdf-1-SPATA2L
Genes (46): VARS1 RPLP0 SLC6A6 WRNIP1 FOXD1 MELK CCT7 ZNF469 TRIM61 SLC12A4 RAPH1 GADD45B ARHGAP20 CXXC1 DHX9 SLC39A4 KATNIP POLL NID1 FUBP3 PRRG2 CDK13 USP39 PDK3 VEZT GLOD4 INF2 INTS14 AKAP11 NDUFA6 KCNG2 PPP1R10 ZCCHC14 BRCA1 HOXB6 MDN1 MARK2 PHLPP2 ATM MBD6 NRIP1 MUC19 USP24 RTTN EZR CEP170B

Column: media-1.pdf-2-EIF5B
Genes (10): MYBPC3 FOXE3 RALGAPA2 INCENP MYC LTN1 KCNC4 TYK2 ZBTB35 IGSF9B

Column: media-4.xlsx-VT01454_1_h_vs_0_h-Gene_Symbol
Genes (324): TULP3 AGFG1 PIKFYVE STXBP5 EZR ZDHHC2 DCBLD1 SPTBN1 F11R BASP1 HYCC1 RP2 RHPN2 TACC1 GRK2 FZD6 PLEKHO2 LRSAM1 CD151 ITGA1 NCK1 IGBP1 CALD1 NECTIN2 CIBAR1 MELK AHCYL1 SDC2 EPS15L1 ATG4C ANK3 TNS3 TRIOBP ESYT2 CD276 TSG101 TAGLN3 SBF1 PRKCI CDC42EP4 SPTAN1 FLOT1 GAB1 VAPB TDP2 PTPRA MICALL1 ALCAM ADAM9 CORO7 OSBPL8 LEMD3 CHMP4B FKBP7 VPS8 AP2B1 SLC4A2 NIBAN2 GSPT1 PLEKHA2 CYLD C1orf198 ZFYVE16 DVL3 STX6 MRC2 CNKSR3 TBC1D24 EPN2 VCP CDH2 PLEKHA1 ITGA5 EHBP1 ZFYVE1 WIPI2 DLG1 ZC3HAV1 VANGL1 SNX9 NOTCH1 PATJ SNX3 YWHAE NPTN GOLGA3 PRKAG1 MTMR10 SNAP47 LRCH4 RAB13 EPHB4 RPS27L TAF7 MARK3 NCKAP1 GOLGA8R PXN LYN ADAM15 SLC1A5 CNNM3 SEPTIN8 ITGAV LRRC8A FAM135A CHMP5 CPNE8 PRKAA1 EPHA5 SLC19A1 TMF1 SCARB1 CDV3 SEPTIN9 HLA-C LLGL1 SPECC1 PLIN3 ANKRD50 RAB23 SLC7A2 HLA-A EPHB2 ARFGAP2 RALBP1 NUDT5 SEPTIN10 SLC12A4 MYOF SLC12A6 CD99 ARHGAP1 PRKAB1 PLXNB1 GIGYF2 SLC16A7 NDRG1 EIF4B GJA1 CTNND1 CEP55 RPS27 PPP1CA WASL YKT6 TMEM237 EHD2 SYAP1 INPP5B CIB1 DOK1 PALS1 TMPO PEAK1 ARHGAP35 CTNNA1 JUP RABEP1 HIP1 SEC22B ATP1A1 PDGFRB CDK17 TPD52L2 SLC26A6 UBAP1 REPS1 CADM4 EPS15 PLXNB2 PICALM AHNAK2 NOTCH2 MCTP2 PARVA SRPRA EXOC7 RASA3 VASN TANC1 RCN3 ITGA3 GGA2 SLC9A1 BAIAP2L1 SEPTIN7 LPP LIMCH1 MAP4K4 BSG MARCKS BAIAP2 KIAA0319L OCRL ITGA2 SEPTIN6 CDC50A DAB2IP CLINT1 CC2D1A UACA WLS CCDC43 TAGLN ADD1 TMEM94 OSBPL6 SH3BP5 EXOC2 RNF121 CD46 AMOTL1 IGF2R CDCA3 JPT1 CCDC50 CYFIP2 TBC1D10A SPART ARFGAP1 MARCKSL1 KIRREL1 WASHC2C PALD1 CD2AP PCDH17 SNAP29 PDXDC1 CHMP2B PSD3 PALM CD44 MADD PTPRJ FMNL3 EXOC1 HGS PLD1 PLSCR3 MPZL1 STXBP3 PIP5K1C CD82 SHTN1 RAB11A PACSIN2 TAGLN2 IST1 RHEB PIP5K1A AXL TBC1D5 TBC1D23 STIM1 INF2 DOCK6 SLC1A4 TRIM25 CTTN CADM1 EFHD2 SPAG9 GOPC AKT2 SCAMP1 YWHAG GNAI2 ECE1 CIP2A ATP2B1 HLA-B GLG1 EHBP1L1 GGA1 BLTP3B SEMA4C SMAP1 MTMR1 SNX1 IGSF3 CSNK1G3 PKN3 SNCA PLEKHA5 ADD3 CCNB1 SQSTM1 PIK3C2A YES1 ATP2B4 CAVIN1 SLC16A3 ANO6 VPS33B ERBIN AHCYL2 ECT2 DENND6A GOLGA8N STK10 SNTB2 FCHO2 PTTG1IP CLNS1A ITGB1 SEPTIN11 GRK5 ATP11A ANKRD27 NHERF2 EPHA2 DLGAP4 STAM ACAP2 PACSIN3 AP2M1 NDRG3 APBB2 FARP2 CCDC102A DAB2 CEP89 JPT2
